Gene lists read by software from the paper's tables and supplementary files (Rummagene). Names were converted to human gene symbols, whatever the organism studied; row order is not kept.

Genes (26): CACNA1C, CACNA1S, CACNB2, CALR, CAPZA2, CASQ2, COX6A1, EIF4E, EIF5A, ELP1, FMO2, FN1, GYG1, HLTF, LALBA, MYL11, PLA2G4A, PLB1, PPP1CB, RPL35, SLC3A2, SORL1, TNF, TPM1, TPM2, TRPC1
Column: 12872_2025_Article_5398.nxml-Table_1-Symbol

Paper: PMC12781752
